Paper: PMC4733407
Source: Rummagene, which extracts columns of genes from supplementary tables. Genes are given as human symbols even where the study used another organism, and not in the table's order.

Column: v1.xml-Table_2-Protein; v1.xml-Table_3-Protein; v1.xml-Table_4a-Protein; v1.xml-Table_4b-Protein; v1.xml-Table_5a-Protein; and 1 more
Genes (10): VEGFA, MPO, IL6, EPO, ICAM1, IL6R, MMP9, TNFRSF1B, CCL5, CRP
